Source: Rummagene, which extracts columns of genes from supplementary tables. Genes are given as human symbols even where the study used another organism, and not in the table's order.

Genes (161): PLEC, ASPM, USH2A, DOCK2, CSMD3, PLXNA4, ADGRV1, OVCH1, NRXN1, ZNF208, ASTN2, ADAMTS12, ZNF804B, CDH12, GRIN2A, RIMS2, SPTA1, HCN1, FAT4, FAM47C, TPTE, NF1, ADAMTS20, MMRN1, TLR4, SYNE2, FLG, ANKRD30A, MUC17, CNTNAP5, UNC79, HMCN1, KRAS, ZFPM2, PCDH10, HERC2, COL6A3, EGFR, OTOF, MYH8, PCDH11X, FBN2, PEG3, MUC5B, SLITRK3, PXDNL, ADAMTS16, CUBN, PKHD1L1, PKD1L1, SLC39A12, SPATA31D1, SPEF2, ZNF804A, DNAH9, GRID2, AHNAK2, BRINP3, NLRP3, MYH2, KEAP1, DNAH8, THSD7B, LAMA2, ZNF831, KCNT2, CSMD2, APOB, RELN, CDH9, EPHA5, SLITRK2, PRUNE2, RYR2, ZNF536, VCAN, DNAH5, DCDC1, TENM3, DST, LRP2, FCGBP, PAPPA2, NPAP1, TTN, SORCS1, CRB1, ABCB5, CNTNAP2, XIRP2, FAM47B, SLIT2, SVEP1, POM121L12, AHNAK, RYR1, ADGRL3, TENM2, SYNE1, CDH8, PCDH15, ADAMTSL3, NALCN, PKHD1, LRRC7, DMD, SNTG1, STK11, HRNR, PLPPR4, ZNF423, ITGA8, BLTP1, SI, PTPRD, FLG2, CACNA1E, FAT1, TSHZ3, ABCA13, NEB, ADGRG4, LRP1B, MYH1, CSMD1, NAV3, MUC16, DCHS2, RP1L1, COL5A2, TG, TP53, TRPS1, CDH10, ASTN1, COL22A1, NELL1, MYH7, TAF1L, COL19A1, OBSCN, RYR3, ASXL3, CTNNA2, MXRA5, PCLO, TNN, ANK2, NCKAP5, ZFHX4, FAM135B, TNR, COL11A1, PRDM9, KMT2C, TIAM1, FAT3, FMN2, LAMA1, CRACD, ADGRB3
Column: 12672_2025_1981_MOESM1_ESM.xlsx-S5-Gene_Mutated

Paper: PMC11861463
